Paper: PMC7262669
Source: Rummagene, which extracts columns of genes from supplementary tables. Genes are given as human symbols even where the study used another organism, and not in the table's order.

Column: nihms-1529573.nxml--cis-Gene_s
Caption: traits (see Methods for details), and identified 12 LVs showing significant associations with genotypes (**Table. 1**)  Summary table of all pathway-level effects found in the DGN dataset.Statistics were computed using Spearman rank correlation across 922 subjects with a two-sided test. False discovery rates are computed using the Benjamini-Hochberg procedure on the total number of tests (number of LVs × number of SNPs). SNP-LV associations that passed FDR<0.05 were further filtered to account for potential cis genes or mismapped cis homologs contributing to the LV estimtate (see Methods for details). In most cases pathways were named based on their geneset association captured in the U matrix. Some pathways are named based on further analysis of the expression patterns of top gene in a independent dataset of mouse immune cells, ImmGen [Heng et al,. 2008] (see Supplementary Fig. 5) and/or a the presence of a putative cis eQTL transcriptional mediator. The complete pathway utilization for these LVs can be seen in Fig.2. The expression patterns for top 15 genes driving each latent variable are plotted in Supplementary Fig. 6. Latent variables with no pathway association in PLIER decomposition (that is no positive entries in U) are starredARHGEF3SENP7PLAGL1IKZF1NEK6PKN3,SET,ZDHHC12NFE2SH2B3PPP2R3CBCL2A1,MTHFS,ST20
Genes (8): SENP7 IKZF1 PLAGL1 SH2B3 NFE2 NEK6 PPP2R3C ARHGEF3
